Paper: PMC13597197
Gene lists read by software from the paper's tables and supplementary files (Rummagene). Names were converted to human gene symbols, whatever the organism studied; row order is not kept.

Column: mmc4.xlsx-Result-gene
Genes (37): A1BG, A2M, AFM, AGT, AHSG, APOB, APOD, APOH, APOM, C4BPA, CFH, CFHR1, CLU, CP, F12, F2, FGA, FGB, FGG, FN1, HP, HPX, HRG, ITIH1, ITIH4, KLKB1, KNG1, ORM1, ORM2, PLG, SERPINA1, SERPINA3, SERPINA6, SERPING1, SHBG, TF, VTN
